Paper: PMC6262391
Gene lists read by software from the paper's tables and supplementary files (Rummagene). Names were converted to human gene symbols, whatever the organism studied; row order is not kept.

Column: jcm-07-00419.nxml--mRNA
Caption: significant miRNA–mRNA interactive network present in EGFR-mutated tumors (63 miRNA–mRNA interactions; p < 0.01). **Table 6**  Top 20 significant miRNA–mRNA interaction pairsMTHFD2LTFPFKPGALNT14STEAP1CPDLDHABRAFCLIC6KIAA0101RAD51DUSP4MUC4PLCH1ANGPTL4CLDN10FMO5IER5L
Genes (18): ANGPTL4, BRAF, CLDN10, CLIC6, CPD, DUSP4, FMO5, GALNT14, IER5L, LDHA, LTF, MTHFD2, MUC4, PCLAF, PFKP, PLCH1, RAD51, STEAP1
